Source: Rummagene, which extracts columns of genes from supplementary tables. Genes are given as human symbols even where the study used another organism, and not in the table's order.

Genes (5): CD1A, CD2, CD4, CD6, NR3C2
Column: main.nxml--Unnamed_4
Caption: in AR (p = 0.001). All 18 patients showed improvements in mobility and strength (**Table 2**)  Mobility resultsMRT7T5T6T8T4T3

Paper: PMC4799414
